Paper: PMC8223509
Source: Rummagene, which extracts columns of genes from supplementary tables. Genes are given as human symbols even where the study used another organism, and not in the table's order.

Column: DataSheet1.docx-0-Gene
Caption: Click here for additional data file
Genes (10): CKB, CORO1C, CPD, HLA-A, HSPA13, P3H1, PLOD2, TACSTD2, TMX1, TPM3

Column: DataSheet1.docx-1-Gene
Caption: Click here for additional data file
Genes (10): CORO1C, IGF2R, LGALS14, NCAM1, PCDH10, PLOD2, TOR3A, TPI1, TPM1, WDR1
